Paper: PMC12063672 (part 3 of 3)
Source: Rummagene, which extracts columns of genes from supplementary tables. Genes are given as human symbols even where the study used another organism, and not in the table's order.

Column: 1415-4757-GMB-48-02-e20240138-s7.pdf-9-GENE_5
Genes (37): EPC2 ANKRD45 BICC1 MLLT11 MFAP3L ENSA MGA KLF13 NEDD9 TDRD5 ATCAY NT5C1A C2orf80 ANKRD33B CRH SAMD14 HOXA13 TMTC1 TRABD2A EPN2 CFAP100 CPAMD8 ARNT INPP5A ADAMTS8 RXFP4 CREB5 PCDHB14 VCPKMT CLDN6 SCNN1B SETD3 TMEM171 BMP6 LRP4 SYNPO2L HYAL1

Column: 1415-4757-GMB-48-02-e20240138-s7.pdf-10-GENE
Genes (27): KCNS1 STX11 NKX6-2 TRAF3IP2 PALM2AKAP2 FBLL1 ONECUT1 ASIC2 OLIG3 MAN1A1 FRMD4A SOWAHA DBX2 RUNX3 ZNF718 ACVR1 PTPRB RBPMS ZNF177 NKX2-8 GPHN DLEU7 SLC67A1 SPATA18 EMCN SPOCK3 ERC1

Column: 1415-4757-GMB-48-02-e20240138-s7.pdf-10-GENE_1
Genes (29): CCDC184 SLFN12L ARHGEF17 LY6H TAC1 PRPF40B BRME1 KMT5B SNTG2 CPEB1 B3GNT9 EBF2 DUOX2 GRIA4 ARID1B C1QTNF3 SLITRK3 TPM1 NHLRC1 BNC1 PRCD SIM2 SEC31B DNMT3A SACK1A HSPA2 CDH2 FAIM2 ZBTB4

Column: 1415-4757-GMB-48-02-e20240138-s7.pdf-10-GENE_2
Genes (30): PCDH10 FAM78B PMEPA1 SLC6A11 CDH13 KIF19 PIK3CG MRPL44 COL9A1 LINGO3 HBQ1 SSTR4 IPCEF1 GNA11 CD200 ZAP70 HOXA11 INSYN2A PALS1 HSPB6 PTPRN KLHL5 CRYAB MCHR2 MTUS1 CRHBP MUC12 TAFA1 MCF2L2 LHFPL3

Column: 1415-4757-GMB-48-02-e20240138-s7.pdf-10-GENE_3
Genes (30): LPAR6 ALDH1L2 PCDHGB4 LRFN5 BMP4 ACTN2 STARD13 PKNOX2 FAM168A PITPNC1 GABRD NRCAM MYO3A HTR7 STIM2 MYO16 ENG CERS3 BCL6B NKX2-2 HTR6 RABGGTA MOXD1 ST7 RTP1 TERT THSD1 ZNF382 HOXB2 ADCY4

Column: 1415-4757-GMB-48-02-e20240138-s7.pdf-10-GENE_4
Genes (30): TRNT1 CALHM6 ERICH6B CTDSP1 PROX2 CLU ELAPOR1 HTR4 CPNE5 RYR2 TSPEAR TANC2 CD59 PTPRZ1 RUNDC3A STXBP5L CACNA1E GAS7 HLF C1orf53 NPR2 PHYHIP LMO7 SYNM LTC4S SLC38A11 PLPPR5 APBB1 BAALC PCDH20

Column: 1415-4757-GMB-48-02-e20240138-s7.pdf-10-GENE_5
Genes (30): ENPP2 LYPD3 HS3ST3A1 FAM193B WWP2 SNED1 XKR6 FAM110B DIP2A RPGRIP1 BRINP3 RFTN1 GSG1L PROCA1 FGL2 HMGCS1 COL5A1 FOXP1 NCAM1 CCBE1 MT1G ADGRB1 NXPH4 ADAM23 RUSC2 C7 IZUMO1 MTMR3 MICAL3 WIF1

Column: 1415-4757-GMB-48-02-e20240138-s8.pdf-0-GENE
Genes (26): APBB2 SH3BP4 PKM RRS1 PHC3 SHROOM3 P2RY13 ITGA8 ANO2 BCAR3 MUC1 FAM78B CAPSL TNN DOCK4 COASY SNN TSPAN18 CCM2L GFRA2 CDKAL1 CAMK1G REG1B NTM ATIC MGAT5B

Column: 1415-4757-GMB-48-02-e20240138-s8.pdf-0-GENE_1
Genes (27): LAMC2 AUTS2 BPHL FAM131B FPR1 SIK3 NUDT13 SLC35F1 MAL2 RAB40C PLEKHA6 SERPING1 TMTC1 TIPE2 ADAMTS14 ZNF589 FBXL18 CHDH ARFRP1 EHMT2 LRRN2 COL21A1 KCNN1 OCA2 GKN1 ANK1 FOSL1

Column: 1415-4757-GMB-48-02-e20240138-s8.pdf-0-GENE_2
Genes (22): SFSWAP ADAP1 SMURF1 REG3A PRKCH RGS10 SLC9A9 PCYT1A EBF3 SLC8A1 NLRP3 SLC38A10 EP400 SORCS3 DGKA CCDC102B OR51B6 FAM180A SDK1 KERA MUC13 GNA13

Column: 1415-4757-GMB-48-02-e20240138-s8.pdf-0-GENE_3
Genes (25): THEMIS2 FCRL6 PPP1R35 ARB2A MEPE RBM12B ACAP2 ST14 IRF2BPL VOPP1 ZCCHC14 SLC27A4 TIPIN GCSAML MMP13 OR8B8 PIGT TNFRSF25 GSDMB OR2T6 TTLL8 TMEM177 PKD1L1 ARMC2 GTF2H3

Column: 1415-4757-GMB-48-02-e20240138-s8.pdf-0-GENE_4
Genes (28): NALF1 OXSR1 FCN1 ITK BCKDHB KLK2 KIF26A PUSL1 IL22RA2 RUVBL1 FUCA1 OR51E2 ITPK1 NPPB FIBCD1 ADCY8 SLC33A1 TSPAN9 OR6N2 TRPV3 ART1 MSRB1 SYT11 MELTF GFAP LCE1B JPT1 TPRG1

Column: 1415-4757-GMB-48-02-e20240138-s8.pdf-0-GENE_5
Genes (26): TIGIT SLC6A3 HK3 TRIM40 SMYD3 SLC2A13 ADAMTS17 COL5A1 SETBP1 LHFPL6 OR5L2 TRIM10 CYRIA PLXDC2 HCAR1 MKLN1 TMEM45A SOX15 INSYN2B NHLRC1 KATNB1 PCYT2 MSGN1 HTRA1 KRTAP4-1 NPR3

Column: 1415-4757-GMB-48-02-e20240138-s8.pdf-0-GENE_6
Genes (27): GARIN2 DNM3 NCOA1 AGPAT3 RARRES1 RBM22 CCN5 PPFIA4 CHRNA7 SPRR2G ZNHIT6 SH3RF1 RIMS1 A1CF MRPL15 TNNI1 ITGB6 SPMIP5 OR8K5 RGS5 ABCA9 CRY2 EBF1 PREX2 LPGAT1 SCGB1D1 SACK1H

Column: 1415-4757-GMB-48-02-e20240138-s8.pdf-1-GENE
Genes (37): OPCML CNTNAP5 NR2F2 CASP9 PARP4 TSTD1 CD80 RCC1 OR10S1 OAS1 TNFRSF10A ABCC3 GSR LUC7L3 LDB2 FOXK1 SHISA9 RIMBP2 SLC7A14 ZNF385A ADGRG1 TNS4 PBX1 TMEM156 SAR1A KRTAP7-1 CLTC HDAC4 RELN PLEKHG6 DPP6 GRAMD4 AEBP1 VHL SLC34A3 ITGA2 SH3RF3

Column: 1415-4757-GMB-48-02-e20240138-s8.pdf-1-GENE_1
Genes (37): ADCY3 ABTB2 ZNF469 ENPP6 SPRED2 KRTAP6-2 RGS6 FBXO5 KRTAP24-1 RAB11FIP1 TNNT2 LNX1 CCND1 BTBD17 AMPD3 ADAM12 DNTT DEFB121 TRIP4 SHLD1 KCNQ2 TSLP KGD4 SLC39A11 ASCC1 CCDC43 SFN NRXN3 RER1 TKFC ALX4 DNAJC5B SCN10A LPP GTF2I WSCD2 DCD

Column: 1415-4757-GMB-48-02-e20240138-s8.pdf-1-GENE_2
Genes (37): SH2D4A OR8G1 MMP2 CACNA2D1 OR1J4 NFE2L3 MEST NEK11 RNASE7 ODAPH BUB1B ZFP41 GTF2E2 SORBS1 MYH11 CHTF18 XPO6 MYL5 COL9A3 FGF18 ZNF536 LRFN2 TULP4 MRPL38 CCL13 XKR4 WDR86 ARMH4 PCGF1 TTC39B PPTC7 TMEM169 DIP2C OR14I1 TMEM131L OR6B2 CGN

Column: 1415-4757-GMB-48-02-e20240138-s8.pdf-1-GENE_3
Genes (35): SNX18 CHMP4C MOGAT2 APPL2 TRIM34 XYLT1 DKK3 PTGER3 BMPER HNF4A SDCCAG8 SYN3 TCHHL1 KY ESYT2 C1QTNF7 KCNK18 TRAF1 PMVK ESPN APLNR INAVA PPP1R17 VARS1 TGFBR3 ZNF80 FCRL3 ABCC12 FCN2 KHDRBS2 TEKT5 TULP1 MET RPL3 SF3B3

Column: 1415-4757-GMB-48-02-e20240138-s8.pdf-1-GENE_4
Genes (36): PYGB CCN4 NME8 SGCD TMEM200A C2orf78 TARBP1 LHCGR LMTK3 NALCN OGDHL KCTD21 OSMR SLC45A4 CD300LG CPEB3 ETS1 EEF1AKMT3 C1orf210 SNRK SEC16B TBX6 POSTN CCSER2 XDH GPC6 SDK2 OR9K2 KRTAP21-2 GPLD1 SHANK1 SIRPG ABCD3 PDE4D SACK1B SFXN5

Column: 1415-4757-GMB-48-02-e20240138-s8.pdf-1-GENE_5
Genes (38): KEL EPHB4 CFB LSMEM1 PLEKHG4B PLPP4 ERG ZNF804B SORCS1 TCHH HIVEP2 GPR158 CD300C HNRNPU LCE4A GALNT6 CXCL2 TERT TOPAZ1 OR51M1 SLC16A3 PLEKHM3 PDE10A RIOK3 KCMF1 IQUB CNIH3 OR51B4 PROM2 TMCC2 BRSK2 TPPP2 PZP TOX2 PTCD2 SPTA1 HLA-DQB2 GTF3C1

Column: 1415-4757-GMB-48-02-e20240138-s8.pdf-1-GENE_6
Genes (36): FLT1 CTNND2 GMDS TNRC6A ABCC11 CYLC2 KRTAP10-8 UBE2O TENM4 OR52A1 MDGA2 AMFR EXOC3 B3GALT5 CCNYL1 OS9 OR5P2 TDO2 PLPP2 NSD2 MZF1 DNER KRT15 ZNF404 NIBAN1 WIPF3 TBC1D32 HIBADH ADAMTS7 MLPH RP1 PGK2 TSPAN8 DERL1 LAMC3 PLCL2

Column: 1415-4757-GMB-48-02-e20240138-s8.pdf-2-GENE
Genes (31): TNR SHCBP1 TRAPPC12 MEAK7 TPCN2 KRT80 PRRX2 CLCC1 NKD2 S100A10 SOFU1 C16orf78 CST9 EZR COL18A1 ELF1 FHIT RAPGEF1 UNC5D POMT2 STUM ZDHHC14 YWHAZ TCN1 ZNF217 TBC1D16 PMEPA1 TRIM29 DPYD CALN1 TRAF7

Column: 1415-4757-GMB-48-02-e20240138-s8.pdf-2-GENE_1
Genes (33): PIGW PTPRH KCND3 TMCC1 LRRC8D KIAA1143 CNTNAP2 DAPP1 IRF2 GP2 KCNQ1 TBXAS1 FNDC5 LOXHD1 GMPR OR10W1 TMOD3 FAABTP TRAF2 SIRT6 CPNE1 TRPM2 HDAC5 RBFOX3 SFT2D3 PRLR IL16 EFHD2 CLN6 FILIP1 TMEM184A OPN3 FCMR

Column: 1415-4757-GMB-48-02-e20240138-s8.pdf-2-GENE_2
Genes (33): MYH1 DDR1 KIAA0513 THSD7B JPH3 TCF7L2 FGGY PILRB GRID1 HHLA2 SQSTM1 SERTAD2 LSP1 HCRTR1 MASP1 CCL15 SPRR2D TCL1B COL6A5 SLC12A1 HTR1E C4BPB KLHL29 HIVEP3 C10orf90 CLDN1 OR4D11 MED1 TWF2 OR8A1 S100A8 MEIOB OPTC

Column: 1415-4757-GMB-48-02-e20240138-s8.pdf-2-GENE_3
Genes (32): NOD2 NLRP7 STK31 SVIL CDH22 HABP2 RBP3 AGTPBP1 MS4A4A TTLL1 DRC8 LELP1 RFFL PLPPR4 NUAK1 LIG3 WDR25 XIRP2 SORBS2 CPLX4 TEX14 ADGRB1 ENGASE PFN1 SCN8A GMCL2 FCRL2 NLRP4 AFMID LY6D SLC60A1 OVCH1

Column: 1415-4757-GMB-48-02-e20240138-s8.pdf-2-GENE_4
Genes (30): LMNTD1 PRSS27 RIMS3 PDGFRA IQCK KCNA4 CBX2 OR56A1 PLEKHA7 GAP43 PRIMA1 OR56A3 RNASE11 CRP SYT4 OR51B5 BLCAP ZNF783 CD1C HSF2BP EMP3 BRPF1 ITLN2 RGS12 ST6GALNAC3 OR2AT4 CPQ GATA4 SUGCT SLC38A8

Column: 1415-4757-GMB-48-02-e20240138-s8.pdf-2-GENE_5
Genes (33): SLC4A1 LRP12 ADD2 TBC1D22B OR52B2 ARHGAP26 RGS7 EPS8 PPM1L ST6GAL2 SAP30BP YOD1 CYP11B1 CCL8 VTI1A HS6ST3 DCLK2 IL1B PDE11A APOBEC3A OR8D1 ELAVL4 ZNF532 PEX2 MYO1D TVP23A RGS17 OR6K3 PPP2R2B IGFL3 BAG3 TLN1 IL18

Column: 1415-4757-GMB-48-02-e20240138-s8.pdf-2-GENE_6
Genes (32): COPS8 ATP2A2 ISX ANXA2R DISP3 WWOX CCR2 PAK6 CACNB2 CASZ1 MUC6 KNDC1 TEX264 C7 VIPR2 MFHAS1 CNR2 ESRRG SLC26A9 MYH8 LRP5 USP24 FRS2 AQP11 C8orf34 POLR1H SLC1A3 DNAH2 BTBD9 COXFA4 AGPAT4 LTBP3

Column: 1415-4757-GMB-48-02-e20240138-s8.pdf-3-GENE
Genes (36): ARHGAP32 ANKRD46 NAV2 LTBP1 SCN4A FAT1 PIP4K2A GLIS1 CCL22 IFT46 CUX1 ENO1 ARL16 LRIG3 CSMD1 HDAC9 SLC2A1 USP2 KRTAP11-1 MPPED2 TMEM132C MYEOV CBFA2T3 SEMA5B TAGLN3 TRIM15 NRP2 CASP8 DUT ABLIM1 SPSB1 FHL2 CDH13 KRT8 FGF6 CMKLR1

Column: 1415-4757-GMB-48-02-e20240138-s8.pdf-3-GENE_1
Genes (34): OR10A3 CEP55 CASQ1 LFNG VAV2 DNAH9 P2RY11 KIR2DL4 SSC4D SLC50A1 TSHZ2 IL7R DSCAM KRTAP13-2 KCNN4 MRGPRD PALLD UNC5B DPF3 WEE1 ADGRF4 FARP1 NSG1 ITGB2 FAM13A ZNRF2 MAML3 PPARGC1B COL11A2 SCTR BATF JUP HSPA14 NOTCH4

Column: 1415-4757-GMB-48-02-e20240138-s8.pdf-3-GENE_2
Genes (35): SPOCK1 BABAM2 CHD2 NOLC1 SBSN ANXA4 KRTAP15-1 RPS8 C1orf226 OLIG1 LMTK2 VANGL1 ADAMTS16 SERINC5 UNC93B1 RALA OR4K5 TMEM80 OR2M3 RAMP1 UBE2V2 ATXN1 DEFB118 RGS20 UNC93A GSTP1 NPY1R CLSTN1 RBM15B SPTLC3 COL6A6 ZNF831 UNC5A IL36G SH3GL3

Column: 1415-4757-GMB-48-02-e20240138-s8.pdf-3-GENE_3
Genes (34): PARK7 C1QB MAN1C1 RPL30 MICALL2 TBX19 CD1E SYT12 DSP STK39 SLC35F3 ENTPD6 CTBP2 IGSF21 OR5P3 OSGIN2 OR2G6 GJB3 ACTR3 ZFPM2 FMN2 SRPK2 SEPHS2 ENDOD1 FAR2 PHACTR1 TNIP2 OR2Y1 CPLX2 PRSS58 AOAH DBH NMNAT3 GRXCR1

Column: 1415-4757-GMB-48-02-e20240138-s8.pdf-3-GENE_4
Genes (37): LMO7 GPR26 PLCH2 KALRN NFKBIB SPIDR MYH7 ACTN2 HLA-DOA TRIM41 THBS4 GALP ANKRD33B PTHLH OR51B2 PRDX1 DOCK2 ZBTB20 MEF2D YIPF7 LRRC55 PIP5K1A MMP1 TLR4 GNG7 CAPG OR10C1 LCP2 OBSL1 TG CIMIP1 EHD4 CCN6 PAG1 CCL18 DGKI PARD6B

Column: 1415-4757-GMB-48-02-e20240138-s8.pdf-3-GENE_5
Genes (36): TAS2R40 NPVF STRADA SLAIN2 SP1 SYBU ZNF517 OR5AS1 CACNA2D3 LILRA2 CHD1L OR10K2 DLGAP2 NOS1AP ESPNL SERPINB11 TBC1D22A GHR CLTB TMEM33 LYPLA2 OR4D2 RAI1 OSBPL3 FAM111A FKBP2 HDAC11 CPNE7 DLG5 UBE2QL1 MGAM ACSM1 DRD3 IRF8 SH3PXD2B TRAF3IP3

Column: 1415-4757-GMB-48-02-e20240138-s8.pdf-3-GENE_6
Genes (34): NLRP13 AXDND1 VWA7 FAT3 MEGF11 STEAP3 TNIP3 LCE1D ZSCAN12 OR2T4 ABL2 CD58 LMLN HAS1 CPAP ADCY10 ZNF250 NPAS2 FNDC1 TYR CSNK1G3 ATP5F1C GRM3 AP1S1 SIRPD RBCK1 PRR35 FAAH CLEC4E PDE4B LRRFIP1 TRIM42 LSAMP NEIL3

Column: 1415-4757-GMB-48-02-e20240138-s8.pdf-4-GENE
Genes (34): KIAA1217 FAM178B MFRP SACK1A RPS15 MST1R DLGAP1 ACTRT3 MAGI2 CCL26 AIP CAPN15 SAMD14 GRIN2A KRTAP21-1 SMAD2 PEX6 GHITM TMC8 SMCHD1 SCHIP1 FGD6 SLC41A3 CHRM2 G6PC1 PTK2B KRT5 ANTXR1 CHRNA9 IRS1 TLL2 CACNA1C ADPRM LY96

Column: 1415-4757-GMB-48-02-e20240138-s8.pdf-4-GENE_1
Genes (33): YAP1 CSMD2 SLAMF7 ITPR2 SEMG1 SOBP OR6T1 MPPED1 FMNL2 FAM20C GPM6A CSDE1 CD68 GPR4 KRTAP19-8 GPR39 OR9Q1 TUFT1 OTULIN GRM8 ASPSCR1 FSCN2 GTF2A1L ADAP2 SLCO3A1 CDH4 OR5A1 DLG4 FRMD6 ZNF662 AGAP1 MS4A15 PTPRN2

Column: 1415-4757-GMB-48-02-e20240138-s8.pdf-4-GENE_2
Genes (37): CD207 ABI1 TRAF5 APRT TM4SF4 RRM2 NKPD1 IL12RB2 RTN1 DEFB134 LAMA3 GRIN2B PRMT3 KCNIP4 MYOCD TMEM51 SLC22A6 ACVR1B ATF7 PANK4 TAFA4 HAPSTR1 NEUROD4 CRMP1 HCFC1R1 REG1A VPS37C PREX1 KPRP FAM135B TSPEAR SLC17A1 FEZ1 ARL13B HCK CPZ IGF1R

Column: 1415-4757-GMB-48-02-e20240138-s8.pdf-4-GENE_3
Genes (32): ZNF511 RCAN2 RABGGTB CCDC150 CRYBB1 BAIAP2L2 OR10G9 EPCAM P2RY6 ACOT7 NPAS4 CADM3 TLK1 ARHGDIA LHFPL3 CLIP2 FAM53A ATP1B1 SHANK2 RP1L1 DHX9 HECW2 WDFY3 CHST6 GRIK4 CPAMD8 KPNA7 WDR35 FNDC7 NLRP11 NMI DCAF4L2

Column: 1415-4757-GMB-48-02-e20240138-s8.pdf-4-GENE_4
Genes (37): SLC19A2 THAP11 SEC63 SEMA3A OAT RASAL1 IGFBP5 IL17RD RPL23A TM2D3 ST6GALNAC5 KCNN2 VGLL3 HLA-DOB ZFAND2A OR6X1 TMEM44 NAPEPLD XBP1 REPS1 MS4A2 D2HGDH KRT2 SPATA16 SPATS2L CTSB UGT3A1 ELFN1 SELE ACOX3 EIF4EBP1 ASTN1 RABGAP1L TECTA SYNE3 NPEPPS SHISA6

Column: 1415-4757-GMB-48-02-e20240138-s8.pdf-4-GENE_5
Genes (34): SLC20A1 PON3 ZSCAN1 KRT6B C17orf58 ACTL6B COL28A1 ST3GAL3 NNMT FBRSL1 SAXO1 MTHFD1 KRT1 PLD1 ADGRF3 OR5T1 IL22 LCE1F S100A12 PRKD1 ELMOD1 MBOAT2 MRPS25 AP3B2 FLG2 ENAH CLP1 GIMAP4 MMD ELMO1 MAMDC2 VANGL2 KIAA1549 OR4D6

Column: 1415-4757-GMB-48-02-e20240138-s8.pdf-4-GENE_6
Genes (38): MERTK MYH15 LAMA4 HIF1A LRRC24 NPFFR1 CAPRIN2 CABCOCO1 TUBB1 OR6B3 DSC1 PPP2R2D ARHGAP10 LPIN1 LARP1B LRRC32 OR4A16 COIL ZBTB46 PERP CHORDC1 FGF23 BAG6 SLC7A13 IZUMO2 FAM24A NHEJ1 CEBPG CRIM1 CHRNA1 FBXL16 COQ3 ATP2B4 NECAB1 LCE2D MTCL1 ZFP2 OR2T10

Column: 1415-4757-GMB-48-02-e20240138-s8.pdf-5-GENE
Genes (35): MYCBPAP TRPM8 CTNNA2 RIT1 TXNDC11 BPIFB1 NRP1 CUEDC1 CCDC6 PARD3 VAT1L SPI1 GK2 BTNL2 CAMK1D SYT7 UAP1L1 MYT1L MYLK HMGA2 HEPACAM OR2B11 RPTOR KSR1 NR5A2 MGAT5 MAP2K6 ATG9B ANKRD40CL WDR90 NDRG4 VMP1 HNRNPF EMB NUP43

Column: 1415-4757-GMB-48-02-e20240138-s8.pdf-5-GENE_1
Genes (35): PIEZO2 ASIC2 GON4L PRKG1 LAMP5 RAB17 AGA OR51L1 RASA3 MREG LRRC3B ADAMTSL1 TNRC6B RNF145 CXCR1 NAGPA AFF3 CENPM SLC8A3 FGF1 SPRR3 EPHA10 ESR1 BBC3 UTP25 SERPINA10 RASAL2 BAIAP2 GPR139 RPS6KA2 IVL BMAL2 DUS1L HSPA2 COLGALT2

Column: 1415-4757-GMB-48-02-e20240138-s8.pdf-5-GENE_2
Genes (34): TM9SF4 PITPNM2 MSR1 COL8A1 DUSP14 ARNT2 OR10X1 OC90 ARPP21 CEMIP RFX4 PDE1A GRIN1 ZFHX4 SEMA6D PYCR1 GIMAP1 COPS7A CCDC57 OR6P1 KIFC3 SNRPA ACBD5 C6orf118 MYOM2 TRIM58 POC5 TMEM225 USP29 TBCD PROX1 NID2 PLXDC1 LCP1

Column: 1415-4757-GMB-48-02-e20240138-s8.pdf-5-GENE_3
Genes (31): FOXP1 PPM1G PACRG OR5B2 SH2D2A TNFRSF9 EPHA4 DRD2 STAU2 OR51D1 OSBP2 CD164L2 ISG20L2 SPEF2 COL13A1 CYP11B2 SLC6A12 AMTN GRIK5 WDR36 ENTPD7 CD1D IL21 TRAF3 GLYAT TRERF1 PIK3CB CHCHD6 CAPN2 MMEL1 FRMPD2

Column: 1415-4757-GMB-48-02-e20240138-s8.pdf-5-GENE_4
Genes (30): TCP11L1 AZGP1 PALD1 HECW1 MMP16 KCNA1 LCE1C ATRAID RAB25 SCN1A GRIA4 ABCA2 ABHD6 SNX10 USH2A ANKRD24 CLIC6 ATP8A2 ILRUN SLC7A11 PIGB UGT3A2 PLEKHA5 KIF16B UPP1 TTC7A CHST4 CMTM8 CELSR1 PTPN22

Column: 1415-4757-GMB-48-02-e20240138-s8.pdf-5-GENE_5
Genes (34): TXN ZC3HAV1L OR10G4 NPM1 CRYL1 GNS PRKN GALNT17 PLCL1 ROR2 SV2B CLCN1 IL1R2 CDC42SE2 MTPN HHLA1 UFSP1 RPL13 SBSPON TTLL2 LUZP2 KRT71 LAMP3 GEM DZIP1L GPR155 TRIT1 HBP1 TMEM39A CACNG3 SH3BP5 CATIP TINAGL1 PBRM1

Column: 1415-4757-GMB-48-02-e20240138-s8.pdf-5-GENE_6
Genes (33): CTTNBP2 TP63 DRGX INPP5B LEPR PIK3R1 BSN GRHL2 GCHFR CENATAC ATAD5 NUP62 NOS1 KIAA1549L PPP1R3D ANKS1B CREM HMGB4 GRB2 PATJ DEPDC7 EXT1 RSRC2 SRSF1 IL4R ARHGAP5 SST CNBD1 GPR183 HS3ST4 IKZF1 ARID5B ASCL4

Column: 1415-4757-GMB-48-02-e20240138-s8.pdf-6-GENE
Genes (34): PRSS55 TMEM63A SCOC CC2D2A MTRR TBL1XR1 HPCAL4 CYYR1 ADAMTS8 SCN11A NRG3 CPA4 TAF1B IQCE APCS CATSPERE HMCN1 PAX4 RIN1 ANKRD10 BNC2 RCSD1 SERPINB5 EIF4E PFKFB2 CFAP46 PLXNA4 ARHGEF28 HELB PIP KCNT1 CEACAM19 PRKCB SYTL1

Column: 1415-4757-GMB-48-02-e20240138-s8.pdf-6-GENE_1
Genes (35): OVOL1 FBXL22 CACNA2D4 KRT26 TPK1 OVCH2 TNNT3 SUB1 NDRG1 TBPL2 TAFA5 GYPC KRTAP13-3 AHR GATB ADAMTS12 COBL PLEKHG5 GEMIN5 CPED1 IMMP2L ITIH2 AGXT2 PRKAG2 IL21R MYH4 CUX2 FOXN2 CX3CR1 ENTPD8 LCE3E DEFB135 CES4A SPTBN1 PLCD1

Column: 1415-4757-GMB-48-02-e20240138-s8.pdf-6-GENE_2
Genes (31): PLA2G4C DUXA OR2G3 KCNK12 AGBL1 COX6C TBC1D14 TRIM31 OLFML2B LRIT1 FAM131C CDH8 GNA15 VDAC3 RAPGEF4 NTF3 KCNA5 CCDC40 OR51F2 MAP3K9 SH2D4B GHRH OR2G2 PAPPA2 POU2AF3 NTRK3 PAK5 MMP26 OR8D4 OR51G2 NRAP

Column: 1415-4757-GMB-48-02-e20240138-s8.pdf-6-GENE_3
Genes (31): SLC34A1 NOTO MSRB3 RNASE13 HHIPL2 MITF EPB41L2 TCL1A PEG3 MACF1 SLC12A9 GALNT15 PRR21 CYFIP1 VTCN1 JAZF1 TMEM40 RBM20 TANGO6 PLEC ARID1A RANBP3L RPS18 NCOR2 RNASE3 RALYL TTLL6 BGLAP GAS7 LRP11 SLC16A1

Column: 1415-4757-GMB-48-02-e20240138-s8.pdf-6-GENE_4
Genes (34): ROBO1 COL22A1 PIEZO1 FRMD1 CMA1 TMEM273 FREY1 APOLD1 PATE2 TRHR HTR3A CNST DOCK1 RIN3 ETV3L PTBP3 CPA3 STK38L GDPD4 OR10V1 SPATA19 CD109 EMX1 TTI1 SULT2B1 MOB3C ABCC2 PDILT DEFB126 SPRR1A TMEM163 IQSEC3 NXN TRPV2

Column: 1415-4757-GMB-48-02-e20240138-s8.pdf-6-GENE_5
Genes (33): UBFD1 ETV6 CNPY1 NSMCE2 KCNN3 RASGRP3 PRICKLE2 UBASH3B BMP1 PLEKHG7 RARB MAEA TRAPPC9 E2F6 SLC5A10 CNKSR3 FAM107B ATP6V0D1 EYA4 NF1 MYH6 OR6K2 LRRC71 NCOA2 YTHDC1 RNLS CFAP410 CMSS1 ALDH3B2 CP NOL10 FAM13C ITPR1

Column: 1415-4757-GMB-48-02-e20240138-s8.pdf-6-GENE_6
Genes (34): ADGRA3 HMGB1 KIF26B PLEKHH2 USP36 C6 LRCH1 RSPH3 OGDH MXI1 RYR1 SLC6A19 IGFBP7 GRAP2 SIRPB1 ATP10A DNAJB6 LHX6 CTNS PRKAR1B CLDN8 RBL1 ZSCAN18 ZFTRAF1 UBE2Z AP3S2 PLCB2 SNIP1 AKR1D1 COL16A1 SRD5A1 OR6K6 TNFRSF1A RPL22L1

Column: 1415-4757-GMB-48-02-e20240138-s8.pdf-7-GENE
Genes (33): CACNA1B ZC3H12D SLC12A7 PKNOX2 SRSF10 ADAM28 IL1A SLA ACTA2 C1QTNF1 CLMP ARHGEF3 SLC39A12 MOCS1 CLIC3 TTC39A GAS2L1 ROBO4 TCERG1L GALNT9 GAL3ST4 MB21D2 HNRNPA1L2 ZFHX3 GALNT7 UPF2 TGFB1I1 PTP4A2 PKP3 NRXN1 TMIGD1 NXPE2 TMIE

Column: 1415-4757-GMB-48-02-e20240138-s8.pdf-7-GENE_1
Genes (32): SORBS3 CHRNA6 IFFO2 CSNK1G1 GDF15 OR8B2 HMGA1 ADGRE3 LRRC4C FOXI1 PPP2CB MYO3A BTBD16 TRIO PSORS1C1 ALLC HRH1 CACNA1H ZC3H12A NRG2 DGUOK SORL1 CD44 ELF3 TTF2 PNOC PCED1B SMYD5 PEAR1 IL23A SMAD3 RUNDC3A

Column: 1415-4757-GMB-48-02-e20240138-s8.pdf-7-GENE_2
Genes (27): CFAP90 KCNMB1 NAA25 TSPAN5 TAF1D SYNJ2 ACP6 MRGPRX4 KIRREL3 TNP1 KRT6A LPO SMIM14 CDH23 ZNF648 C1orf105 UBXN11 ELK3 AADACL3 KCNJ2 BAALC GABBR1 WDR81 GPX6 ZBTB25 HSD17B8 SV2C

Column: 1415-4757-GMB-48-02-e20240138-s8.pdf-7-GENE_3
Genes (30): KRTAP2-4 JARID2 OLFM4 GCNT2 SLC67A1 PIK3CD ANO1 DRAM1 OR11L1 CALD1 SELENBP1 ZBTB7C BMERB1 OR9A4 ABR PLD6 BPIFB2 WHAMM LDLRAD4 FCRLB SAMD12 LGALS2 NCKAP5 LGR4 CACNA1E OR10A6 RPH3A MOG PITX3 THSD4

Column: 1415-4757-GMB-48-02-e20240138-s8.pdf-7-GENE_4
Genes (32): DCC GJB2 ADPRH PROCA1 GPC5 ZCCHC4 PGCKA1 ZSWIM1 RNF149 ATF7IP TMEM259 INPP4B ZNF341 TBC1D21 OR10T2 ARHGEF25 FSCN1 OR8J3 OR51A7 RASGRF2 GPSM2 KIR3DL2 DENND5A PTPRE MNDA ANO4 MCTP1 NAAA CST5 LMF1 AGR2 LCE1A

Column: 1415-4757-GMB-48-02-e20240138-s8.pdf-7-GENE_5
Genes (28): NAALADL2 BEND7 DBNDD1 GABRA6 PANX1 PDZRN3 TFPI FXYD3 HLX ZBTB11 LEUTX AMPH ATP1A2 TSKU SPINK13 CST7 PKP4 RASGRP2 HS3ST3A1 BANF2 SPEG PLA2G10 SUN1 CDYL OR51S1 SNCA HNMT ZC3HAV1

Column: 1415-4757-GMB-48-02-e20240138-s8.pdf-7-GENE_6
Genes (30): TRIP13 COL6A1 RFESD TMEM131 FUBP1 CAPN8 GARNL3 METTL9 ADAM10 MDC1 RPL24 INTS3 ATF3 EFCAB9 PGAM1 BCLAF1 DLGAP3 VWC2L RMDN2 ITLN1 ADCY1 FRAS1 BRCA1 SFMBT2 TATDN1 KMO CCL16 SERPINB13 RPL6 EDEM1

Column: 1415-4757-GMB-48-02-e20240138-s8.pdf-8-GENE
Genes (36): MAP1LC3B2 OR8D2 SECTM1 CXCR5 GPR87 OBSCN GIPC3 SLC25A38 FBXL7 TRIM14 SPSB4 QTGAL KCNJ6 PHLDA2 PANX3 NQO1 C1orf94 LMTK1 MCC TMBIM4 EEF1A1 TNFAIP8 LY9 SLC12A5 BBOX1 NLRP10 DEGS1 INTS6 UBTD1 RASGEF1B PSMB2 PDZD2 EIF2AK1 PYCARD SNAPC5 GRK5

Column: 1415-4757-GMB-48-02-e20240138-s8.pdf-8-GENE_1
Genes (33): VAV3 RNF207 GRIA1 TAS2R38 TCF25 PSMG3 DNMT3B NUDT1 TANGO2 IFFO1 ICMT IRF7 OR6N1 FCRLA AMN1 LRIT2 IFT38 CPNE5 NPS ZNF827 VAMP5 NMS ADCYAP1R1 ASAP2 KCNJ1 MYT1 POLR3A PLEKHS1 DLC1 AFAP1L2 CDK14 SGK3 PC

Column: 1415-4757-GMB-48-02-e20240138-s8.pdf-8-GENE_2
Genes (33): KLHDC8A GLI2 ITGB7 OR9Q2 ALOX5AP RYR2 OAZ1 GPX5 TYW5 SYT8 KCNK9 B3GNT3 CPO LMX1A ANK2 CPA5 OR1A2 HS3ST2 SPATS1 SLC35F2 BUD31 CNTNAP4 TSPAN10 TTYH3 LEKR1 SCGB1D2 SRD5A3 PRKCE HTATIP2 ORAI2 DST SLC39A2 OR1C1

Column: 1415-4757-GMB-48-02-e20240138-s8.pdf-8-GENE_3
Genes (34): LGALS8 GLYATL2 NPW AKNAD1 SH3RF2 OR4F6 ARMC7 IL5RA ELOVL5 RAC1 SEMG2 UBE4B MYO3B CFAP20DC HOOK2 CD164 SELPLG SLC45A3 TMPRSS4 AJAP1 TTLL11 DPYSL3 RHOJ SLC26A8 TBC1D9 CLXN SLC52A3 ADCY9 AP3S1 KCNA6 OR4C16 UNC79 FAM167A IGF2BP3

Column: 1415-4757-GMB-48-02-e20240138-s8.pdf-8-GENE_4
Genes (31): DYNC1I1 ACP3 RECQL5 SLC22A8 ENOSF1 CTNNBIP1 XKR6 KCNQ3 CDK5RAP1 TRNT1 NPAS3 TINAG PATE3 HMOX2 AICDA RNF121 GRB10 GUCY1A2 DCK GPRC5B SLC35F4 PPDPFL ZCCHC8 OR2L8 PHACTR3 ZYG11A RASGRF1 MAD1L1 ARHGAP9 KRTDAP UNC13C

Column: 1415-4757-GMB-48-02-e20240138-s8.pdf-8-GENE_5
Genes (35): NKAIN2 RWDD2B NELL1 TRPV6 KRT73 SH2B2 NTNG1 HBE1 TSPYL6 AACS DCBLD1 SPACA7 EPHB6 WIPF1 PABPC4L OPRM1 TPSG1 STPG3 EGFLAM TLDC2 OR2D2 HUS1 UBAC2 PPARGC1A SP6 OR5AU1 KDELR3 OR5D16 CGAS PEX14 RUFY1 PSMD14 R3HCC1 UMOD MICAL2

Column: 1415-4757-GMB-48-02-e20240138-s8.pdf-8-GENE_6
Genes (24): ZNF7 CILK1 THNSL2 EVC2 AKT3 BORCS5 WWC1 OR2T11 SUCO TTC33 HTR1D OR2AK2 LRRIQ4 PI4KA RAP2B RUNX1T1 PTDSS2 VWC2 CAMKK2 SIK1 SLC30A8 ILDR2 LAIR1 HRNR

Column: 1415-4757-GMB-48-02-e20240138-s8.pdf-9-GENE
Genes (32): GRHL3 TNXB SSUH2 HMGCL SLC2A9 CLEC7A KRT7 SLIT3 ECHDC2 IRF2BP1 RUNX1 ADCY2 MYH16 OR4D1 ARHGAP15 EXOC4 EBI3 FLOT1 NECAB2 CHD5 AMHR2 BSND CALHM3 CABLES1 AGO2 MORN1 HSD17B2 CARS1 GREB1 CMIP MYO1E KRTAP8-1

Column: 1415-4757-GMB-48-02-e20240138-s8.pdf-9-GENE_1
Genes (33): KCNH1 OR6Q1 MAPK15 CAMTA1 HACE1 CYSTM1 PTPN14 FBXL13 CLEC16A WBP2NL SYN2 TIAM2 DOCK10 OR2C3 CDHR1 ADARB2 DAAM1 DAB1 ACSBG1 CLEC2B PPM1H CNTN2 TRPM5 FASTK SLC5A4 MCF2L FN1 IER5 OR5B12 PLAT FBN2 WDR64 CSF1R

Column: 1415-4757-GMB-48-02-e20240138-s8.pdf-9-GENE_2
Genes (31): STK24 RBFOX1 ZNHIT1 OR51F1 UNKL COL4A1 DEFB119 DUSP4 TPO IL31RA TTPAL BAIAP2L1 SPATA46 GFRA1 ACOXL TTC38 ADA NFE2L2 OR8B4 MS4A3 AARD ERICH1 ZBTB32 FLT4 GALNT2 DACH1 CDH20 ASB13 OR6M1 CFAP45 CYP3A43

Column: 1415-4757-GMB-48-02-e20240138-s8.pdf-9-GENE_3
Genes (32): DPP10 FGD5 ITPKB SLC49A3 SYNPO2 PADI1 ACTN1 CLDN17 ACCSL SNX29 ADAM9 LCE6A NCOA7 MAFK FYB1 VSTM2A ACYP2 TMOD1 RBMXL2 ADAMTS1 POM121L2 ANKH BSG SLC36A2 CES5A SNAP47 CLRN3 CTHRC1 RAI14 CSNK1A1L STXBP1 TAS1R3

Column: 1415-4757-GMB-48-02-e20240138-s8.pdf-9-GENE_4
Genes (33): CACNA1G SLC35B3 LAMA5 OR5L1 GDPD5 PPP2R3A RNF214 PTPN21 COL9A1 NUP153 SLC25A41 KCTD19 OR52L1 IGDCC4 SULF1 TCEA1 FTO PFDN5 LAPTM5 ATF6B HAVCR1 RAB37 PHRF1 SMOC2 GRAMD2B OSBPL6 SPTB FRMD4A TESPA1 HSD17B12 CBLB ZMYND8 MROH2B

Column: 1415-4757-GMB-48-02-e20240138-s8.pdf-9-GENE_GENE
Genes (35): CADPS LRTM2 B3GALT4 OR8H1 CUBN MAJIN TMEM108 KCNA7 EVI2A STEAP2 FRMD4B FCRL4 CXCL12 STX1A IL17A RPS6KC1 PRR5-ARHGAP8 DCP2 NID1 EFNA5 PTGDR TRPV5 FAM110B PFDN2 CIITA PLXNA1 FLG PLAAT4 ATP13A5 MCM3 OR8K3 KRTAP20-3 CLDN12 HKDC1 RNF11

Column: 1415-4757-GMB-48-02-e20240138-s8.pdf-10-GENE
Genes (33): TENM2 KRTAP20-1 F11R STAT4 COX10 PITHD1 LCE2A TRAM1 CPVL CCR7 AHSP ZBED2 BZW2 PFKFB3 DSC2 SLURP1 BCL9 GAPDH GRIP1 KCNMA1 NAV1 OR2A5 KRTAP13-1 MX2 APOBEC1 S100A11 SLC67A1 CLSTN2 SELENOI TRIM27 BCAT1 CDH11 CACNG5

Column: 1415-4757-GMB-48-02-e20240138-s8.pdf-10-GENE_1
Genes (33): CLNK EFNA4 LILRA4 GABRG3 KCNIP1 ZNF423 OR10Z1 CRTAM SLC4A11 TIMP2 TMEM132D PTN NEDD9 FBXO32 EIF2AK4 ANKRD22 CRCP ATRNL1 TCAP TAFA2 PRNP INPP5A OCIAD2 ELL3 SIPA1L1 SLC6A18 TLN2 DNAH14 BEND5 GSE1 EGFR ATPSCKMT OR6Y1

Column: 1415-4757-GMB-48-02-e20240138-s8.pdf-10-GENE_2
Genes (33): MYO7B OR2W1 GLI3 NDUFAF3 AIM2 C1RL TRIM4 HCRT LRRC7 ZP4 NMUR2 CACNA1A ATXN7L1 CREB5 LY86 CDCP2 LYPD1 NFASC TRABD DNAJB13 SLC26A4 PXDN OR8B12 COL17A1 OPN5 KIF13A CLPTM1L LCE3D DLG2 RORA GABRB3 OR10J1 RPL39L

Column: 1415-4757-GMB-48-02-e20240138-s8.pdf-10-GENE_3
Genes (32): OR10J5 EAPP SHCBP1L SNCAIP ASB1 FURIN MS4A13 CCL11 CHGA VPS52 MROH6 KPLCE GYG1 NXPE4 EFCAB12 HTR5A ZNF365 PURG RNF19A INKA2 OR4D5 CIB3 KIF2B KCP MAPK13 GTF2IRD1 ADGRA1 KCNH5 SORCS2 CA10 CRTAC1 KCNU1

Column: 1415-4757-GMB-48-02-e20240138-s8.pdf-10-GENE_4
Genes (34): TECR EDN3 INS-IGF2 ADAMTS3 FSHR MARK4 PDGFC RND3 PARP12 CHRM3 MFAP5 PFKP KLF12 PSCA APOL5 PSMB11 PRDM16 ANKDD1A SPRR4 KIF25 CAPN11 CEP112 ECE1 FAM171A1 LYN LVRN FSTL4 ANXA2 ACTR1B PDYN CREB3L2 PTCH2 RHOV CYTH1

Column: 1415-4757-GMB-48-02-e20240138-s8.pdf-10-GENE_5
Genes (29): BPIFB6 ANK3 GORASP2 TM4SF19 CD1B PMP22 ELOC AIG1 TFF1 SCP2D1 TCF15 N4BP1 CEP41 BMP10 IGF2R CAMTA2 SRGAP1 BNC1 CD38 IGFL2 MAP4 NDC1 GPR162 CFAP107 NEFM JAM3 ARL14 PTPRG WHR1

Column: 1415-4757-GMB-48-02-e20240138-s8.pdf-11-GENE
Genes (5): EPN3 VAC14 TMEM132B PRKCA STRIP1

Column: 1415-4757-GMB-48-02-e20240138-s8.pdf-11-GENE_1
Genes (7): DRICH1 COL4A2 GCFC2 SUFU SNTG2 PATE1 OR51E1

Column: 1415-4757-GMB-48-02-e20240138-s8.pdf-11-GENE_2
Genes (6): TMPRSS13 APOB TUBA1C BHLHE40 EIF3G POTEA

Column: 1415-4757-GMB-48-02-e20240138-s8.pdf-11-GENE_3
Genes (8): LPA MAP4K4 CD84 SPATS2 TRPC7 THADA TMEM151A RPS3

Column: 1415-4757-GMB-48-02-e20240138-s8.pdf-11-GENE_4
Genes (7): PDE9A SCGB1D4 MAP3K4 RGS4 NEK10 TGM5 PRAMEF12

Column: 1415-4757-GMB-48-02-e20240138-s8.pdf-11-GENE_5
Genes (6): ALDH3B1 SLC4A4 DMRT3 SLC17A2 PPP1R13L SEC23B

Column: 1415-4757-GMB-48-02-e20240138-s9.pdf-0-gene
Genes (6): GAPDH TRIP13 RRM2 SHCBP1 BUB1B ENO1
